Paper: PMC8419317 (part 1 of 3)
Source: Rummagene, which extracts columns of genes from supplementary tables. Genes are given as human symbols even where the study used another organism, and not in the table's order.

Column: Table_1.xlsx-Group_A_n_3251-Group_A_DEGs_either_in_IFN-λ4-GFP_or_IFN-λ4-GFP-IFNLR1KO_n_3251
Caption: +/-≥ 1.5, n=2880; this set was used for further comparative analyses (Figure S2 and **Table S1**)  Click here for additional data file
Genes (1839): A4GALT, AAK1, AARS1, AARSD1, ABCC10, ABCD1, ABHD12B, ABHD14A-ACY1, ABRAXAS1, ACBD7, ACCS, ACHE, ACO1, ACOT7, ACP2, ACR, ACSBG2, ACSL1, ACSL4, ACSL6, ACTL8, ACVR2B, ACY1, ACY3, ADAM21, ADAM28, ADAM9, ADAMTS14, ADAMTS7, ADAMTS9, ADAMTSL5, ADAR, ADGRA1, ADGRB1, ADGRB2, ADGRD1, ADGRE2, ADGRF4, ADGRG3, ADGRL1, ADM2, ADPRH, ADRA1D, AGA, AGAP2, AGBL2, AGR2, AGTR1, AGXT, AHNAK, AHRR, AK7, AKAP14, AKNA, AKR1C2, ALDH1A2, ALDH1L1, ALDH1L2, ALDOC, ALG10, ALOXE3, ALPI, ALPK1, ALPL, AMOT, ANGPTL1, ANGPTL2, ANGPTL5, ANGPTL6, ANKRD1, ANKRD35, ANLN, ANO2, ANO3, ANO5, ANO9, ANOS1, ANP32E, ANTXR2, ANXA10, ANXA13, ANXA3, AP5B1, APBB3, APH1B, APOB, APOBEC3G, APOD, APOL3, APOL4, APOL6, AQP12A, AQP12B, AQP3, AQP6, AQP7, AQP8, ARAP2, ARAP3, ARB2A, ARC, AREG, ARG1, ARHGAP11A, ARHGAP18, ARHGAP24, ARHGAP27, ARHGAP33, ARHGAP40, ARHGAP9, ARHGEF19, ARHGEF2, ARHGEF35, ARHGEF5, ARID5B, ARL11, ARLN, ARMH4, ARRDC4, ASB14, ASNS, ASPHD2, ASPM, ASPN, ATAD2, ATAD3C, ATAD5, ATF5, ATF6B, ATG16L2, ATG4A, ATP10D, ATP1A3, ATP1B2, ATP2A3, ATP6V0D1, ATP6V1E2, AURKA, AVIL, AVPR1B, AXL, B2M, B3GAT3, B3GNT3, B3GNT8, B4GALNT3, BATF2, BCAS1, BCL11B, BCL2, BCO1, BCO2, BEAN1, BEND6, BEST1, BEX2, BGN, BHLHA15, BHLHE40, BHLHE41, BHMT, BICC1, BICDL2, BIK, BIRC5, BIRC7, BLZF1, BMP4, BNIP3, BNIP3L, BOC, BRI3BP, BRSK1, BST2, BTC, BTN3A1, BTN3A3, BUB1, BUB1B, C10orf143, C12orf57, C12orf60, C17orf67, C18orf32, C18orf54, C1GALT1, C1QL4, C1QTNF8, C1R, C1S, C1orf210, C20orf202, C22orf15, C2CD2L, C2CD4A, C2CD4D, C3AR1, C3orf62, C4A, C4B, C4orf33, C5AR1, C5AR2, C6, C6orf132, C6orf62, C8orf58, C9orf153, CA14, CA9, CABP4, CACHD1, CACNA1H, CACNB1, CACNB3, CACNG4, CALCOCO1, CALCRL, CALY, CAPG, CAPN5, CARD11, CARD9, CARMIL2, CARNS1, CARS1, CASD1, CASP1, CATSPER1, CAV1, CAVIN2, CBLN3, CBS, CC2D1A, CCDC110, CCDC116, CCDC136, CCDC138, CCDC149, CCDC152, CCDC183, CCDC194, CCDC68, CCDC88B, CCL20, CCL22, CCL25, CCL28, CCN2, CCNA2, CCNB1, CCNB2, CCNB3, CCND2, CCND3, CCNG1, CCNG2, CCNO, CCNP, CCPG1, CCR1, CD22, CD248, CD274, CD52, CD55, CD68, CD74, CD82, CDC42EP5, CDCA7, CDCA7L, CDCA8, CDCP1, CDH1, CDH16, CDHR1, CDK1, CDK18, CDK2AP2, CDKL4, CDKN3, CDX2, CDYL2, CEBPZOS, CELA3A, CELA3B, CENPE, CENPF, CENPH, CENPI, CENPT, CEP295NL, CERS5, CETN3, CETP, CFAP100, CFAP126, CFAP210, CFAP251, CFAP276, CFAP43, CFAP92, CFAP99, CFB, CGN, CGNL1, CHAC1, CHAD, CHADL, CHCHD10, CHD5, CHEK1, CHKB, CHPF, CHPF2, CHRDL2, CHRM5, CHRNB2, CHST15, CHTF18, CIDEC, CILP2, CIMAP1B, CIMAP1D, CISH, CITED2, CKB, CLBA1, CLCF1, CLCN4, CLDN11, CLDN14, CLDN23, CLDN3, CLDND2, CLGN, CLN8, CLSTN3, CMPK2, CMTM4, CMTR1, CNBD2, COA6, COBL, COL11A2, COL13A1, COL1A1, COL24A1, COL4A2, COL5A3, COL7A1, COMP, COPE, COX4I2, COXFA4L2, CP, CPA1, CPA4, CPB2, CPEB1, CPED1, CPLANE2, CPLX1, CPLX2, CPM, CPNE7, CPNE8, CPOX, CPT1B, CRABP2, CRACDL, CREB5, CREG2, CRELD1, CRELD2, CRLF2, CRYAA, CSDC2, CSE1L, CSF1, CSF3, CSPG5, CSRNP2, CSRP2, CSTA, CTAGE9, CTBS, CTDSPL, CTH, CTHRC1, CTSE, CTSO, CTSS, CTXN1, CXCL5, CXCR4, CYB561, CYB561D1, CYB561D2, CYB5R2, CYLD, CYP11A1, CYP21A2, CYP24A1, CYP26B1, CYP2B6, CYP2J2, CYP4F12, CYP4F2, CYP4V2, DAGLA, DCHS2, DDIT3, DDO, DDX3X, DDX3Y, DDX60, DDX60L, DEF6, DEK, DEPDC1, DEPP1, DGKA, DGKH, DGKQ, DGLUCY, DHFR, DHX58, DISP1, DIXDC1, DKK1, DLG4, DLGAP5, DLX3, DNAH11, DNAH17, DNAH3, DNAJB11, DNAJB13, DNAJB5, DNAJB9, DNAJC10, DNASE2, DOCK11, DPH5, DPYD, DPYSL2, DPYSL3, DRC12, DRC9, DSC3, DSCAML1, DTX3L, DUSP1, DUSP18, DUSP6, DUSP8, DUT, DYRK3, DYSF, EBF4, ECE1, ECM1, ECT2, EDDM13, EDEM1, EDN1, EEF1A1, EEF1A2, EEF1AKMT2, EFCAB8, EFCC1, EGF, EGFL8, EGLN3, EGR1, EGR2, EGR3, EGR4, EHD4, EIF2A, EIF2AK2, EIF2S3, EIF3E, EIF3L, EIF4B, EIF4EBP1, ELAVL3, ELF3, ELF4, ELF5, ELFN1, ELMO1, EME2, EMID1, EMP1, EMP2, EMP3, ENC1, ENO1, ENOX1, ENPP3, ENTPD8, EPAS1, EPB41L2, EPHA10, EPHB1, EPHB6, EPO, EPS8L1, EPSTI1, ERAP1, ERICH5, ERMP1, ERN1, ERO1B, ERRFI1, ERVMER34-1, ESAM, ESPNL, ESRRB, ETNK2, ETV6, ETV7, EVA1C, EVI5L, EXOC3L1, EXOC3L4, F2RL1, F7, FAAH, FABP1, FABP5, FADS3, FAM13A, FAM13C, FAM162A, FAM78A, FAM89A, FANCB, FARP1, FBL, FBLN5, FBLN7, FBXL16, FBXO16, FBXO24, FBXO32, FBXO39, FBXO6, FGF1, FGF21, FGFR2, FHL1, FICD, FILIP1L, FITM2, FKBP11, FLG, FLRT1, FLRT3, FMNL1, FMO5, FN1, FNDC11, FNDC4, FOLR1, FOS, FOSL1, FOXC1, FOXN2, FOXO1, FOXO6, FOXP2, FRZB, FSD1, FST, FURIN, FUT1, FUT3, FXR1, FXYD1, FXYD3, FXYD5, FZD4, FZD7, FZD8, G0S2, G6PC1, GABBR1, GABRE, GABRG1, GABRR3, GADD45B, GADD45G, GAL3ST4, GALNT13, GALNT16, GALNT6, GAPDH, GAREM2, GAS2L3, GATA5, GATD1, GBE1, GBP1, GBP2, GBP3, GBP4, GBP5, GCAT, GCC1, GCM1, GCNA, GCSH, GDAP1L1, GDNF, GFAP, GFRA3, GFY, GGT6, GIMAP2, GINS4, GIPR, GJD3, GLUD1, GLUD2, GMFG, GMPPA, GNB4, GNG13, GNG7, GNPAT, GOLGA8R, GPD1, GPLD1, GPR157, GPR158, GPR161, GPR162, GPR39, GPR63, GPR68, GPR83, GPRC5A, GPSM3, GPX3, GPX8, GRAP, GRAPL, GRB10, GRB14, GRIN1, GRIN2D, GRIN3B, GRINA, GRIP2, GRN, GSDMA, GSDMB, GSTA1, GSTT2, GSTT2B, GTPBP1, GTPBP2, H1-2, H1-3, H1-4, H1-5, H2AC11, H2AC13, H2AC21, H2AC6, H2BC13, H2BC15, H2BC4, H2BC5, H3C13, H3C14, H3C15, H3C4, H4C16, H4C3, H4C8, HABP2, HADH, HAL, HAMP, HAP1, HAUS7, HAVCR1, HBA1, HBA2, HBM, HBQ1, HCAR2, HCAR3, HCST, HDAC10, HDX, HELLS, HELZ2, HEPACAM, HERC5, HERC6, HES2, HES4, HEY1, HEYL, HID1, HILPDA, HIVEP3, HJV, HK1, HK2, HKDC1, HLA-A, HLA-B, HLA-C, HLA-DOB, HLA-DPA1, HLA-E, HLA-F, HLA-G, HM13, HMGCS2, HMGN3, HMMR, HMOX1, HNRNPA1, HNRNPA1L2, HNRNPA1L3, HOXA10, HOXA11, HOXC13, HOXD1, HPRT1, HPSE, HRC, HRK, HRNR, HS3ST3B1, HS3ST5, HSF4, HSH2D, HSPA2, HSPA5, HSPB8, HSPD1, HSPE1, HSPG2, HTR1D, HTR7, HTRA1, HYI, HYOU1, IARS2, ICAM2, ID1, IER3, IER5L, IFI16, IFI27, IFI27L1, IFI27L2, IFI35, IFI44, IFI44L, IFI6, IFIH1, IFIT1, IFIT2, IFIT3, IFIT5, IFITM1, IFITM2, IFITM3, IFNL4, IFT27, IGF1, IGF2, IGFBP1, IGFBP2, IGFBP3, IGFL4, IGFN1, IGLON5, IGSF9B, IL10RA, IL12RB1, IL15, IL15RA, IL1B, IL1R1, IL20RB, IL21R, IL22RA1, IL23A, IL23R, IL27, IL2RG, IL3RA, ILDR2, IMPA2, IMPDH2, INAVA, INHA, INHBE, INKA1, INPP5J, INSIG2, IP6K3, IPO5, IPO7, IQCN, IQSEC2, IRF1, IRF9, IRX3, ISG15, ISG20, ISM2, ITGA3, ITGA5, ITGA9, ITGAD, ITGAX, ITGB2, ITGB3BP, IZUMO1, JAG2, JAKMIP3, JMJD7-PLA2G4B, JPH2, KBTBD11, KCNAB1, KCNAB3, KCNJ10, KCNK12, KCNK13, KCNK3, KCNK6, KCNMB3, KCNN4, KCNQ1, KCNS1, KCNT1, KCNV2, KCP, KDM4A, KIAA0040, KIAA0513, KIAA1217, KIAA1549L, KIF11, KIF12, KIF14, KIF15, KIF18A, KIF1A, KIF20A, KIF20B, KIF21B, KIF26B, KIFC2, KIRREL1, KITLG, KLC3, KLF2, KLHDC7B, KLHL31, KLHL32, KLHL33, KLKB1, KLRC2, KMT2D, KNDC1, KNTC1, KRT17, KRT80, KRTAP2-3, KRTAP3-1, KRTAP5-7, KRTAP5-9, KRTCAP2, KY, LAIR1, LAIR2, LAMC3, LAMP3, LAP3, LAPTM5, LARP6, LCK, LCN15, LCN2, LDB3, LDHA, LDLRAD2, LDOC1, LEAP2, LEMD1, LEPR, LGALS3BP, LGALS7, LGALS7B, LGALS9, LGI1, LGI4, LHFPL5, LHX5, LIN7A, LINC02798, LIPA, LIPH, LMO3, LMTK3, LMX1B, LNPK, LOC400499, LONRF1, LONRF2, LOX, LOXL2, LOXL3, LOXL4, LPAR5, LPAR6, LPIN1, LRATD2, LRCH4, LRP10, LRP2, LRPPRC, LRRC31, LRTM2, LSM11, LSM5, LSP1, LTA4H, LTB4R, LTBP1, LTBP4, LUZP1, LY6E, LY6G5C, LYSMD2, LYZ, LZTS1, MACROD2, MAD2L1, MAF, MAGEA2B, MALT1, MAMDC2, MAMDC4, MAN1C1, MAN2B2, MANF, MAP2, MAP3K14, MAP3K8, MAP7, MAPK11, MAPK15, MAPRE3, MARS1, MATN3, MCAM, MCEMP1, MCM2, MCM4, MCM5, MCM6, MDGA1, MDK, MECOM, MED12L, MEGF6, MEI1, MEIS3, MEP1A, METRNL, MFAP3L, MFAP4, MFSD12, MFSD2A, MFSD6, MGAM2, MGAT2, MICAL1, MID1, MID2, MIOX, MIS18A, MISP, MIXL1, MKX, MLKL, MLNR, MMP11, MMP13, MMP14, MMP19, MMP20, MMP3, MMP9, MND1, MOB3C, MOCOS, MOGAT1, MORN4, MOV10, MOV10L1, MPC1, MPP3, MPP7, MPPE1, MPPED1, MPZL2, MR1, MRAP2, MREG, MSI1, MSLN, MSRA, MST1, MST1R, MT1F, MT1G, MT1M, MT2A, MTMR11, MTURN, MUC12, MUC20, MUC3A, MUC5AC, MUC5B, MVP, MX1, MX2, MYD88, MYEOV, MYH15, MYH4, MYLIP, MYMX, MYO15B, MYO18B, MYO1A, MYO1G, MYO5A, MYOF, MYRIP, MZB1, MZT1, N4BP3, NAGS, NAP1L1, NAPA, NAPSA, NBDY, NCAM1, NCAPG, NCDN, NCF2, NCMAP, NCOA7, NDC1, NDRG1, NECAB2, NET1, NEURL3, NFATC1, NGFR, NHERF4, NIBAN1, NICOL1, NKD2, NKX2-5, NKX3-2, NLE1, NLRC5, NMI, NMNAT1, NOA1, NOD2, NOS3, NOTCH1, NPDC1, NPHS1, NPIPA1, NPIPA2, NPIPA3, NPIPA5, NPIPA7, NPIPA8, NPIPA9, NPM1, NPNT, NPPB, NPPC, NPW, NR1I2, NR4A3, NRN1, NRXN2, NSA2, NTNG2, NTS, NUB1, NUCB2, NUDT14, NUDT4, NUDT9, NUF2, NUSAP1, NXPH4, OAS1, OAS2, OAS3, OASL, OBSCN, ODAD4, ODAM, OGFR, OLAH, OLFM2, OLFML1, OMD, OMP, ONECUT3, OPRD1, OR2A4, OR2A7, OR52N4, ORAI2, ORC1, OS9, OSBP2, OSBPL5, OSBPL7, OSCAR, OTOF, OVOL2, OXT, OXTR, P2RX1, P2RX5, P2RX7, P2RY2, P2RY6, PABIR3, PABPC1L, PAEP, PAG1, PAIP2B, PAK1, PALLD, PAPPA, PAPPA2, PAQR6, PAQR8, PARM1, PARP10, PARP12, PARP14, PARP15, PARP8, PARP9, PARPBP, PARVB, PATL2, PAWR, PAX9, PBK, PCDH1, PCDH9, PCDHA4, PCDHB10, PCDHB6, PCDHB9, PCDHGA1, PCDHGA10, PCDHGA11, PCDHGA2, PCDHGA3, PCDHGA4, PCDHGB2, PCED1B, PCK1, PCK2, PCLAF, PCLO, PCNX3, PCOLCE2, PCSK5, PDCD1, PDE4C, PDE4D, PDGFA, PDGFD, PDIA2, PDIA3, PDIA4, PDK1, PDK3, PDLIM7, PDX1, PDZK1IP1, PEAK3, PEAR1, PEG10, PEG3, PERP, PFKFB3, PFKFB4, PGAP1, PGGHG, PGK1, PGLYRP2, PHF11, PHKA2, PHLDA2, PHOSPHO1, PHYHIP, PIAS2, PIK3AP1, PIK3R3, PILRA, PIM1, PIP5KL1, PKD1, PKD2L1, PKHD1, PLA1A, PLA2G1B, PLA2G2A, PLA2G3, PLA2G4C, PLAAT4, PLAC1, PLAC8, PLAUR, PLCB2, PLCG2, PLCH2, PLD1, PLEK2, PLEKHA2, PLEKHA4, PLEKHN1, PLIN2, PLIN5, PLK1, PLK5, PLOD2, PLP1, PLPP5, PLPP7, PLPPR1, PLPPR2, PLSCR1, PLSCR4, PLXNB3, PMAIP1, PMCH, PML, PNCK, PNMA6A, PNPT1, PNRC1, PODNL1, POFUT4, POLE2, POU5F1, PPFIA2, PPFIA4, PPM1K, PPP1CC, PPP1R14D, PPP1R1A, PPP1R36, PPP1R3C, PPP2R2C, PPP2R5B, PRAF2, PRAME, PRB3, PRDM16, PRICKLE2, PRIM1, PRKAG2, PRKCE, PRKCH, PRKCQ, PRKD2, PROCR, PRODH, PRPH2, PRR11, PRR29, PRSS16, PRSS23, PRSS48, PRSS8, PSEN2, PSMB10, PSMB8, PSMB9, PSME2, PSORS1C1, PSRC1, PSTPIP2, PTPN22, PTPN7, PTPRN, PTPRO, PTTG1, PYGL, PYROXD2, PZP, QARS1, QPCT, RAB11FIP4, RAB19, RAB39B, RAB42, RAB4A, RAB9B, RAD54B, RAP1GAP, RAPGEF3, RAPGEF4, RARRES1, RASAL1, RASGEF1A, RASGRP2, RASGRP3, RASSF2, RBCK1, RBM47, RBPMS2, RCN1, RDH16, REC8, REEP1, REEP6, RELB, RENBP, RETNLB, REXO5, RFTN1, RGMA, RGR, RGS19, RHBDD3, RHBDL2, RHOD, RIGI, RIMBP3C, RIMKLA, RIPK1, RIPOR2, RNASE10, RNASEL, RNASET2, RND3, RNF113B, RNF125, RNF144B, RNF187, RNF213, RNF223, RNF31, ROBO4, ROR1, RORA, RORC, RPA3, RPL21, RPL22, RPL3, RPL4, RPL5, RPL7, RPL7A, RPL9, RPLP0, RPP21, RPS3, RPS3A, RPS6, RPS6KA2, RPS6KA3, RPS7, RPS8, RRAD, RRAGD, RRM1, RSAD2, RSPO1, RTP3, RTP4, RUFY4, RXRG, S100A11, S100A14, S100A3, S100A4, S100P, S1PR2, S1PR4, SALL4, SAMD11, SAMD9, SAMD9L, SAMHD1, SAP30, SAPCD2, SAT1, SATL1, SAXO3, SCARA3, SCARB2, SCARF2, SCGN, SCN3B, SCN4A, SCN9A, SCTR, SDC3, SDF2L1, SDS, SDSL, SEC16B, SEC61A1, SEL1L3, SELENOM, SELENON, SELL, SEMA3A, SEPTIN5, SERPINA1, SERPINA11, SERPINA12, SERPINA3, SERPINA5, SERPINA7, SERPINB8, SERPINE1, SERPING1, SERTAD1, SESN2, SETBP1, SFRP5, SGMS2, SGO2, SGPP2, SGSM1, SH2D5, SH3BGRL3, SH3BP2, SH3TC2, SHBG, SHD, SHFL, SHISA5, SHROOM4, SIL1, SIM2, SIRPA, SKP2, SLC12A3, SLC13A2, SLC13A3, SLC15A3, SLC16A10, SLC16A12, SLC16A2, SLC16A6, SLC17A1, SLC17A7, SLC19A3, SLC1A4, SLC1A5, SLC22A10, SLC22A11, SLC22A15, SLC22A31, SLC25A15, SLC25A28, SLC25A3, SLC25A35, SLC25A41, SLC25A6, SLC26A8, SLC28A1, SLC2A2, SLC2A3, SLC2A5, SLC2A8, SLC35A4, SLC35B1, SLC35E4, SLC35F1, SLC37A1, SLC37A2, SLC38A10, SLC38A12, SLC38A2, SLC38A4, SLC39A10, SLC48A1, SLC49A3, SLC5A4, SLC66A1, SLC67A1, SLC6A12, SLC6A16, SLC6A8, SLC6A9, SLC7A10, SLC7A11, SLC7A9, SLC8A2, SLC8A3, SLC9A1, SLCO2A1, SLCO4A1, SLF1, SLFN5, SMAD9, SMARCA1, SMARCD3, SMCO3, SMIM14, SMPD1, SMPDL3B, SMS, SMTN, SMTNL1, SNAI2, SNCG, SNPH, SNX20, SNX5, SOCS1, SOD3, SOHLH1, SORBS1, SORL1, SP100, SP110, SP140, SP140L, SP6, SPAG4, SPAG8, SPARCL1, SPATA31G1, SPATA6L, SPATC1, SPC24, SPC25, SPDL1, SPINK1, SPINT1, SPMIP1, SPMIP8, SPN, SPNS3, SPOCK1, SPP1, SPRED3, SPRY3, SPTLC3, SPX, SRPK3, SRXN1, SSR4, ST6GALNAC4, ST8SIA3, ST8SIA5, STARD5, STAT1, STAT2, STC1, STING1, STMN1, STOX2, STPG3, STX3, STXBP1, STXBP5L, SULT1B1, SV2A, SYCP3, SYNE1, SYNGAP1, SYNPO, SYPL2, SYT15, SYT5, SYT7, SYT8, SYTL1, TACC2, TAP1, TAP2, TAPBP, TAPBPL, TBL1Y, TBX1, TBXA2R, TCAF2, TCIM, TCN2, TDRD7, TEKT2, TENT5A, TERT, TEX12, TEX19, TFDP2, TFF1, TFPI2, TFRC, TGFB1, TGM5, TH, THSD4, THY1, TICAM1, TIE1, TIMM8A, TIMP1, TINAG, TINAGL1, TLDC2, TLE2, TLR1, TLR3, TLR6, TLR7, TLX1, TMA7, TMC3, TMED6, TMEFF1, TMEM121, TMEM125, TMEM135, TMEM140, TMEM141, TMEM150B, TMEM150C, TMEM151A, TMEM154, TMEM170B, TMEM178A, TMEM200A, TMEM217, TMEM229B, TMEM256, TMEM268, TMEM37, TMEM45A, TMEM54, TMEM59L, TMEM62, TMEM82, TMEM86A, TMEM92, TMEM97, TMIGD2, TMOD1, TMOD2, TMTC2, TNFRSF10D, TNFRSF12A, TNFRSF1B, TNFRSF4, TNFSF10, TNFSF13, TNFSF13B, TNFSF9, TNNI2, TNNI3, TNNT1, TNS1, TNXB, TOMM20, TOP2A, TOR2A, TPBG, TPD52L1, TPM2, TPSAB1, TPSG1, TPT1, TPX2, TRANK1, TRAPPC14, TRERF1, TRIB2, TRIB3, TRIM14, TRIM21, TRIM22, TRIM25, TRIM26, TRIM31, TRIM38, TRIM5, TRIM54, TRIM56, TRIM62, TRIM69, TRIM9, TRPM2, TRPM4, TRPV3, TSC22D3, TSHR, TSHZ2, TSHZ3, TSKS, TSPAN11, TSPAN15, TSPAN5, TSPYL2, TTBK1, TTC17, TTC39A, TTK, TTLL6, TUBA8, TUBB1, TUBB8B, TUSC3, TYMP, TYMS, UBA7, UBD, UBE2L6, UGT2B10, UGT2B11, UGT2B4, ULBP1, ULBP3, ULK2, UNC119B, UNC13A, UNC5B, UNC93B1, UNCX, UNG, UPK1A, UPK3A, USH1G, USP18, UST, VANGL2, VCAN, VDR, VGF, VGLL3, VLDLR, VNN1, VNN2, VPS9D1, VSIG2, VSIR, VWA3A, VWA5A, VWA5B2, VXN, WARS1, WDHD1, WDR25, WDR45, WDR97, WHRN, WNT11, WNT6, WNT7B, WWC3, XAF1, XCL2, XPNPEP3, XRCC2, XRRA1, YARS1, YJEFN3, YPEL1, YPEL4, ZAN, ZAP70, ZBP1, ZBTB20, ZBTB42, ZCWPW1, ZDHHC11B, ZDHHC15, ZFHX2, ZFHX4, ZFR2, ZFYVE27, ZG16B, ZGLP1, ZIC5, ZMYM1, ZMYND10, ZNF154, ZNF35, ZNF385A, ZNF385B, ZNF395, ZNF423, ZNF467, ZNF541, ZNF608, ZNF671, ZNF695, ZNF703, ZNF704, ZNF707, ZNF75D, ZNF763, ZNF785, ZNF804A, ZNFX1, ZSCAN10, ZSCAN23, ZSCAN4, ZWINT

Column: Table_1.xlsx-Group_A_n_3251-Unnamed_1
Caption: +/-≥ 1.5, n=2880; this set was used for further comparative analyses (Figure S2 and **Table S1**)  Click here for additional data file
Genes (1850): A4GALT, AAK1, AARS1, AARSD1, ABCC10, ABCD1, ABHD12B, ABHD14A-ACY1, ABRAXAS1, ACBD7, ACCS, ACHE, ACO1, ACOT7, ACP2, ACR, ACSBG2, ACSL1, ACSL4, ACSL6, ACTL10, ACTL8, ACVR2B, ACY1, ACY3, ADAM21, ADAM28, ADAM9, ADAMTS14, ADAMTS7, ADAMTS9, ADAMTSL5, ADAR, ADGRA1, ADGRB1, ADGRB2, ADGRD1, ADGRE2, ADGRF4, ADGRG3, ADGRL1, ADM2, ADPRH, ADRA1D, AGA, AGAP2, AGBL2, AGR2, AGTR1, AGXT, AHNAK, AHRR, AK7, AKAP14, AKNA, AKR1C2, ALDH1A2, ALDH1L1, ALDH1L2, ALDOC, ALG10, ALOXE3, ALPI, ALPK1, ALPL, AMOT, ANGPTL1, ANGPTL2, ANGPTL5, ANGPTL6, ANKRD1, ANKRD35, ANLN, ANO2, ANO3, ANO5, ANO9, ANOS1, ANP32E, ANTXR2, ANXA10, ANXA13, ANXA3, AP5B1, APBB3, APH1B, APOB, APOBEC3G, APOD, APOL3, APOL4, APOL6, AQP12A, AQP12B, AQP3, AQP6, AQP7, AQP8, ARAP2, ARAP3, ARB2A, ARC, AREG, ARG1, ARHGAP11A, ARHGAP18, ARHGAP24, ARHGAP27, ARHGAP33, ARHGAP40, ARHGAP9, ARHGEF19, ARHGEF2, ARHGEF35, ARHGEF5, ARID5B, ARL11, ARLN, ARMH4, ARRDC4, ASB14, ASNS, ASPHD2, ASPM, ASPN, ATAD2, ATAD3C, ATAD5, ATF5, ATF6B, ATG16L2, ATG4A, ATP10D, ATP1A3, ATP1B2, ATP2A3, ATP6V0D1, ATP6V1E2, AURKA, AVIL, AVPR1B, AXL, B2M, B3GAT3, B3GNT3, B3GNT8, B4GALNT3, BATF2, BCAS1, BCL11B, BCL2, BCO1, BCO2, BEAN1, BEND6, BEST1, BEX2, BGN, BHLHA15, BHLHE40, BHLHE41, BHMT, BICC1, BICDL2, BIK, BIRC5, BIRC7, BLZF1, BMP4, BNIP3, BNIP3L, BOC, BRI3BP, BRSK1, BST2, BTC, BTN3A1, BTN3A3, BUB1, BUB1B, C10orf143, C12orf57, C12orf60, C17orf67, C18orf32, C18orf54, C1GALT1, C1QL4, C1QTNF8, C1R, C1S, C1orf210, C20orf202, C22orf15, C2CD2L, C2CD4A, C2CD4D, C3AR1, C3orf62, C4A, C4B, C4orf33, C5AR1, C5AR2, C6, C6orf132, C6orf62, C8orf58, C9orf153, CA14, CA9, CABP4, CACHD1, CACNA1H, CACNB1, CACNB3, CACNG4, CALCOCO1, CALCRL, CALY, CAPG, CAPN5, CARD11, CARD9, CARMIL2, CARNS1, CARS1, CASD1, CASP1, CATSPER1, CAV1, CAVIN2, CBLN3, CBS, CC2D1A, CCDC110, CCDC116, CCDC136, CCDC138, CCDC149, CCDC152, CCDC183, CCDC194, CCDC68, CCDC88B, CCL20, CCL22, CCL25, CCL28, CCN2, CCNA2, CCNB1, CCNB2, CCNB3, CCND2, CCND3, CCNG1, CCNG2, CCNO, CCNP, CCPG1, CCR1, CD22, CD248, CD274, CD52, CD55, CD68, CD74, CD82, CDC42EP5, CDCA7, CDCA7L, CDCA8, CDCP1, CDH1, CDH16, CDHR1, CDK1, CDK18, CDK2AP2, CDKL4, CDKN3, CDX2, CDYL2, CEBPZOS, CELA3A, CELA3B, CENPE, CENPF, CENPH, CENPI, CENPT, CEP295NL, CERS5, CETN3, CETP, CFAP100, CFAP126, CFAP210, CFAP251, CFAP276, CFAP43, CFAP92, CFAP99, CFB, CGN, CGNL1, CHAC1, CHAD, CHADL, CHCHD10, CHD5, CHEK1, CHKB, CHPF, CHPF2, CHRDL2, CHRM5, CHRNB2, CHST15, CHTF18, CIDEC, CILP2, CIMAP1B, CIMAP1D, CISH, CITED2, CKB, CLBA1, CLCF1, CLCN4, CLDN11, CLDN14, CLDN23, CLDN3, CLDND2, CLGN, CLN8, CLSTN3, CMPK2, CMTM4, CMTR1, CNBD2, COA6, COBL, COL11A2, COL13A1, COL1A1, COL24A1, COL4A2, COL5A3, COL7A1, COMP, COPE, COX4I2, COXFA4L2, CP, CPA1, CPA4, CPB2, CPEB1, CPED1, CPLANE2, CPLX1, CPLX2, CPM, CPNE7, CPNE8, CPOX, CPT1B, CRABP2, CRACDL, CREB5, CREG2, CRELD1, CRELD2, CRLF2, CRYAA, CSDC2, CSE1L, CSF1, CSF3, CSPG5, CSRNP2, CSRP2, CSTA, CTAGE9, CTBS, CTDSPL, CTH, CTHRC1, CTSE, CTSO, CTSS, CTXN1, CXCL5, CXCR4, CYB561, CYB561D1, CYB561D2, CYB5R2, CYLD, CYP11A1, CYP21A2, CYP24A1, CYP26B1, CYP2B6, CYP2D7, CYP2J2, CYP4F12, CYP4F2, CYP4V2, DAGLA, DCHS2, DDIT3, DDO, DDX3X, DDX3Y, DDX60, DDX60L, DEF6, DEK, DEPDC1, DEPP1, DGKA, DGKH, DGKQ, DGLUCY, DHFR, DHX58, DISP1, DIXDC1, DKK1, DLG4, DLGAP5, DLX3, DNAH11, DNAH17, DNAH3, DNAJB11, DNAJB13, DNAJB5, DNAJB9, DNAJC10, DNASE2, DOCK11, DPH5, DPYD, DPYSL2, DPYSL3, DRC12, DRC9, DSC3, DSCAML1, DTX3L, DUSP1, DUSP18, DUSP6, DUSP8, DUT, DYRK3, DYSF, EBF4, ECE1, ECM1, ECT2, EDDM13, EDEM1, EDN1, EEF1A1, EEF1A2, EEF1AKMT2, EFCAB8, EFCC1, EGF, EGFL8, EGLN3, EGR1, EGR2, EGR3, EGR4, EHD4, EIF2A, EIF2AK2, EIF2S3, EIF3E, EIF3L, EIF4B, EIF4EBP1, ELAVL3, ELF3, ELF4, ELF5, ELFN1, ELMO1, EME2, EMID1, EMP1, EMP2, EMP3, ENC1, ENO1, ENOX1, ENPP3, ENTPD8, EPAS1, EPB41L2, EPHA10, EPHB1, EPHB6, EPO, EPS8L1, EPSTI1, ERAP1, ERICH5, ERMP1, ERN1, ERO1B, ERRFI1, ERVMER34-1, ESAM, ESPNL, ESRRB, ETNK2, ETV6, ETV7, EVA1C, EVI5L, EXOC3L1, EXOC3L4, F2RL1, F7, FAAH, FABP1, FABP5, FADS3, FAM13A, FAM13C, FAM162A, FAM78A, FAM89A, FANCB, FARP1, FBL, FBLN5, FBLN7, FBXL16, FBXO16, FBXO24, FBXO32, FBXO39, FBXO6, FGF1, FGF21, FGFR2, FHL1, FICD, FILIP1L, FITM2, FKBP11, FLG, FLRT1, FLRT3, FMNL1, FMO5, FN1, FNDC11, FNDC4, FOLR1, FOS, FOSL1, FOXC1, FOXN2, FOXO1, FOXO6, FOXP2, FRZB, FSD1, FST, FURIN, FUT1, FUT3, FXR1, FXYD1, FXYD3, FXYD5, FZD4, FZD7, FZD8, G0S2, G6PC1, GABBR1, GABRE, GABRG1, GABRR3, GADD45B, GADD45G, GAL3ST4, GALNT13, GALNT16, GALNT6, GAPDH, GAREM2, GAS2L3, GATA5, GATD1, GBE1, GBP1, GBP2, GBP3, GBP4, GBP5, GCAT, GCC1, GCM1, GCNA, GCSH, GDAP1L1, GDNF, GFAP, GFRA3, GFY, GGT6, GIMAP2, GINS4, GIPR, GJD3, GLUD1, GLUD2, GMFG, GMPPA, GNB4, GNG13, GNG7, GNPAT, GOLGA8R, GPD1, GPLD1, GPR157, GPR158, GPR161, GPR162, GPR39, GPR63, GPR68, GPR83, GPRC5A, GPSM3, GPX3, GPX8, GRAP, GRAPL, GRB10, GRB14, GRIN1, GRIN2D, GRIN3B, GRINA, GRIP2, GRN, GSDMA, GSDMB, GSTA1, GSTT2, GSTT2B, GTPBP1, GTPBP2, H1-2, H1-3, H1-4, H1-5, H2AC11, H2AC13, H2AC21, H2AC6, H2BC13, H2BC15, H2BC5, H3C13, H3C14, H3C15, H3C4, H4C16, H4C3, H4C8, HABP2, HADH, HAL, HAMP, HAP1, HAUS7, HAVCR1, HBA1, HBA2, HBM, HBQ1, HCAR2, HCAR3, HCST, HDAC10, HDX, HELLS, HELZ2, HEPACAM, HERC5, HERC6, HES2, HES4, HEY1, HEYL, HFE, HID1, HILPDA, HIVEP3, HJV, HK1, HK2, HKDC1, HLA-A, HLA-B, HLA-C, HLA-DOB, HLA-DPA1, HLA-E, HLA-F, HLA-G, HM13, HMGCS2, HMGN3, HMMR, HMOX1, HNRNPA1, HNRNPA1L2, HNRNPA1L3, HOXA10, HOXA11, HOXC13, HOXD1, HPRT1, HPSE, HRC, HRK, HRNR, HS3ST3B1, HS3ST5, HSF4, HSH2D, HSPA2, HSPA5, HSPB8, HSPD1, HSPE1, HSPG2, HTR1D, HTR7, HTRA1, HYI, HYOU1, IARS2, ICAM2, ID1, IER3, IER5L, IFI16, IFI27, IFI27L1, IFI27L2, IFI35, IFI44, IFI44L, IFI6, IFIH1, IFIT1, IFIT2, IFIT3, IFIT5, IFITM1, IFITM2, IFITM3, IFNL4, IFT27, IGF1, IGF2, IGFBP1, IGFBP2, IGFBP3, IGFL4, IGFN1, IGLON5, IGSF9B, IL10RA, IL12RB1, IL15, IL15RA, IL1B, IL1R1, IL20RB, IL21R, IL22RA1, IL23A, IL23R, IL27, IL2RG, IL3RA, ILDR2, IMPA2, IMPDH2, INAVA, INHA, INHBE, INKA1, INPP5J, INSIG2, IP6K3, IPO5, IPO7, IQCN, IQSEC2, IRF1, IRF9, IRX3, ISG15, ISG20, ISM2, ITGA3, ITGA5, ITGA9, ITGAD, ITGAX, ITGB2, ITGB3BP, IZUMO1, JAG2, JAKMIP3, JMJD7-PLA2G4B, JPH2, KBTBD11, KCNAB1, KCNAB3, KCNJ10, KCNK12, KCNK13, KCNK3, KCNK6, KCNMB3, KCNN4, KCNQ1, KCNS1, KCNT1, KCNV2, KCP, KDM4A, KIAA0040, KIAA0513, KIAA1217, KIAA1549L, KIF11, KIF12, KIF14, KIF15, KIF18A, KIF1A, KIF20A, KIF20B, KIF21B, KIF26B, KIFC2, KIRREL1, KITLG, KLC3, KLF2, KLHDC7B, KLHL31, KLHL32, KLHL33, KLKB1, KLRC2, KMT2D, KNDC1, KNTC1, KRT17, KRT80, KRTAP2-3, KRTAP3-1, KRTAP5-7, KRTAP5-9, KRTCAP2, KY, LAIR1, LAIR2, LAMC3, LAMP3, LAP3, LAPTM5, LARP6, LCK, LCN15, LCN2, LDB3, LDHA, LDLRAD2, LDOC1, LEAP2, LEMD1, LEPR, LGALS3BP, LGALS7, LGALS7B, LGALS9, LGI1, LGI4, LHFPL5, LHX5, LIN7A, LIPA, LIPH, LMO3, LMTK3, LMX1B, LNPK, LONRF1, LONRF2, LOX, LOXL2, LOXL3, LOXL4, LPAR5, LPAR6, LPIN1, LRATD2, LRCH4, LRP10, LRP2, LRPPRC, LRRC31, LRTM2, LSM11, LSM5, LSP1, LTA4H, LTB4R, LTBP1, LTBP4, LUZP1, LY6E, LY6G5C, LYSMD2, LYZ, LZTS1, MACROD2, MAD2L1, MAF, MAGEA2B, MALT1, MAMDC2, MAMDC4, MAN1C1, MAN2B2, MANF, MAP2, MAP3K14, MAP3K8, MAP7, MAPK11, MAPK15, MAPRE3, MATN3, MCAM, MCEMP1, MCM2, MCM4, MCM5, MCM6, MDGA1, MDK, MECOM, MED12L, MEGF6, MEI1, MEIS3, MEP1A, METRNL, MFAP3L, MFAP4, MFSD12, MFSD2A, MFSD6, MGAM2, MGAT2, MICAL1, MID1, MID2, MIOX, MIS18A, MISP, MIXL1, MKX, MLKL, MLNR, MMP11, MMP13, MMP14, MMP19, MMP20, MMP3, MMP9, MND1, MOB3C, MOCOS, MOGAT1, MORN4, MOV10, MOV10L1, MPC1, MPP3, MPP7, MPPE1, MPPED1, MPZL2, MR1, MRAP2, MREG, MSI1, MSLN, MSRA, MST1, MST1R, MT-ATP6, MT-ATP8, MT-CO1, MT-CO2, MT-CO3, MT-CYB, MT-ND1, MT-ND2, MT-ND3, MT-ND4, MT-ND4L, MT-ND5, MT-ND6, MT1F, MT1G, MT1M, MT2A, MTMR11, MTURN, MUC12, MUC20, MUC3A, MUC5AC, MUC5B, MVP, MX1, MX2, MYD88, MYEOV, MYH15, MYH4, MYLIP, MYO15B, MYO18B, MYO1A, MYO1G, MYO5A, MYOF, MYRIP, MZB1, MZT1, N4BP3, NAGS, NANOGP8, NAP1L1, NAPA, NAPSA, NBDY, NCAM1, NCAPG, NCDN, NCF2, NCMAP, NCOA7, NDC1, NDRG1, NECAB2, NET1, NEURL3, NFATC1, NGFR, NHERF4, NIBAN1, NICOL1, NKD2, NKX2-5, NKX3-2, NLE1, NLRC5, NMI, NMNAT1, NOA1, NOD2, NOS3, NOTCH1, NPDC1, NPHS1, NPIPA1, NPIPA2, NPIPA3, NPIPA5, NPIPA7, NPIPA8, NPM1, NPNT, NPPB, NPPC, NPW, NR1I2, NR4A3, NRN1, NRXN2, NSA2, NTNG2, NTS, NUB1, NUCB2, NUDT14, NUDT4, NUDT9, NUF2, NUSAP1, NXPH4, OAS1, OAS2, OAS3, OASL, OBSCN, ODAD4, ODAM, OGFR, OLAH, OLFM2, OLFML1, OMD, OMP, ONECUT3, OPRD1, OR2A4, OR2A7, OR52N4, ORAI2, ORC1, OS9, OSBP2, OSBPL5, OSBPL7, OSCAR, OTOF, OVOL2, OXT, OXTR, P2RX1, P2RX5, P2RX7, P2RY2, P2RY6, PABIR3, PABPC1L, PAEP, PAG1, PAIP2B, PAK1, PALLD, PAPPA, PAPPA2, PAQR6, PAQR8, PARM1, PARP10, PARP12, PARP14, PARP15, PARP8, PARP9, PARPBP, PARVB, PATL2, PAWR, PAX9, PBK, PCDH1, PCDH9, PCDHA4, PCDHB10, PCDHB6, PCDHB9, PCDHGA1, PCDHGA10, PCDHGA11, PCDHGA2, PCDHGA3, PCDHGA4, PCDHGB2, PCED1B, PCK1, PCK2, PCLAF, PCLO, PCNX3, PCOLCE2, PCSK5, PDCD1, PDE4C, PDE4D, PDGFA, PDGFD, PDIA2, PDIA3, PDIA4, PDK1, PDK3, PDLIM7, PDX1, PDZK1IP1, PEAK3, PEAR1, PEG10, PEG3, PERP, PFKFB3, PFKFB4, PGAP1, PGGHG, PGK1, PGLYRP2, PHF11, PHKA2, PHLDA2, PHOSPHO1, PHYHIP, PIAS2, PIK3AP1, PIK3R3, PILRA, PIM1, PIP5KL1, PKD1, PKD2L1, PKHD1, PLA1A, PLA2G1B, PLA2G2A, PLA2G3, PLA2G4C, PLAAT4, PLAC1, PLAC8, PLAUR, PLCB2, PLCG2, PLCH2, PLD1, PLEK2, PLEKHA2, PLEKHA4, PLEKHG7, PLEKHN1, PLIN2, PLIN5, PLK1, PLK5, PLOD2, PLP1, PLPP5, PLPP7, PLPPR1, PLPPR2, PLSCR1, PLSCR4, PLXNB3, PMAIP1, PMCH, PML, PNCK, PNMA6A, PNPT1, PNRC1, PODNL1, POFUT4, POLE2, POU5F1, POU5F1B, PPFIA2, PPFIA4, PPM1K, PPP1CC, PPP1R14D, PPP1R1A, PPP1R36, PPP1R3C, PPP2R2C, PPP2R5B, PRAF2, PRAME, PRB3, PRDM16, PRICKLE2, PRIM1, PRKAG2, PRKCE, PRKCH, PRKCQ, PRKD2, PROCR, PRODH, PRPH2, PRR11, PRR29, PRSS16, PRSS23, PRSS48, PRSS8, PSEN2, PSMB10, PSMB8, PSMB9, PSME2, PSORS1C1, PSRC1, PSTPIP2, PTPN22, PTPN7, PTPRN, PTPRO, PTTG1, PYGL, PYROXD2, PZP, QPCT, RAB11FIP4, RAB19, RAB39B, RAB42, RAB4A, RAB9B, RAD54B, RAP1GAP, RAPGEF3, RAPGEF4, RARRES1, RASAL1, RASGEF1A, RASGRP2, RASGRP3, RASSF2, RBCK1, RBM47, RBPMS2, RCN1, RDH16, REC8, REEP1, REEP6, RELB, RENBP, RETNLB, REXO5, RFTN1, RGMA, RGR, RGS19, RHBDD3, RHBDL2, RHOD, RIGI, RIMBP3C, RIMKLA, RIPK1, RIPOR2, RNASE10, RNASEL, RNASET2, RND3, RNF113B, RNF125, RNF144B, RNF187, RNF213, RNF223, RNF31, ROBO4, ROR1, RORA, RORC, RPA3, RPL21, RPL22, RPL3, RPL4, RPL5, RPL7, RPL7A, RPL9, RPLP0, RPP21, RPS3, RPS3A, RPS6, RPS6KA2, RPS6KA3, RPS7, RPS8, RRAD, RRAGD, RRM1, RSAD2, RSPO1, RTP3, RTP4, RUFY4, RXRG, S100A11, S100A14, S100A3, S100A4, S100P, S1PR2, S1PR4, SALL4, SAMD11, SAMD9, SAMD9L, SAMHD1, SAP30, SAPCD2, SAT1, SATL1, SCARA3, SCARB2, SCARF2, SCGN, SCN3B, SCN4A, SCN9A, SCTR, SDC3, SDF2L1, SDS, SDSL, SEC16B, SEC61A1, SEL1L3, SELENOM, SELENON, SELL, SEMA3A, SERPINA1, SERPINA11, SERPINA12, SERPINA3, SERPINA5, SERPINA7, SERPINB8, SERPINE1, SERPING1, SERTAD1, SESN2, SETBP1, SFRP5, SGMS2, SGO2, SGPP2, SGSM1, SH2D5, SH3BGRL3, SH3BP2, SH3TC2, SHBG, SHD, SHFL, SHISA5, SHROOM4, SIL1, SIM2, SIRPA, SKP2, SLC12A3, SLC13A2, SLC13A3, SLC15A3, SLC16A10, SLC16A12, SLC16A2, SLC16A6, SLC17A1, SLC17A7, SLC19A3, SLC1A4, SLC1A5, SLC22A10, SLC22A11, SLC22A15, SLC22A31, SLC25A15, SLC25A28, SLC25A3, SLC25A35, SLC25A41, SLC25A6, SLC26A8, SLC28A1, SLC2A2, SLC2A3, SLC2A5, SLC2A8, SLC35A4, SLC35B1, SLC35E4, SLC35F1, SLC37A1, SLC37A2, SLC38A10, SLC38A12, SLC38A2, SLC38A4, SLC39A10, SLC48A1, SLC49A3, SLC5A4, SLC66A1, SLC67A1, SLC6A12, SLC6A16, SLC6A8, SLC6A9, SLC7A10, SLC7A11, SLC7A9, SLC8A2, SLC8A3, SLC9A1, SLCO2A1, SLCO4A1, SLF1, SLFN5, SMAD9, SMARCA1, SMARCD3, SMCO3, SMIM14, SMPD1, SMPDL3B, SMS, SMTN, SMTNL1, SNAI2, SNCG, SNPH, SNX20, SNX5, SOCS1, SOD2, SOD3, SOHLH1, SORBS1, SORL1, SP100, SP110, SP140, SP140L, SP6, SPAG4, SPAG8, SPARCL1, SPATA31G1, SPATA6L, SPATC1, SPC24, SPC25, SPDL1, SPINK1, SPINT1, SPMIP8, SPN, SPNS3, SPOCK1, SPP1, SPRED3, SPRY3, SPTLC3, SPX, SRPK3, SRXN1, SSR4, ST6GALNAC4, ST8SIA3, ST8SIA5, STARD5, STAT1, STAT2, STC1, STING1, STMN1, STOX2, STPG3, STX3, STXBP1, STXBP5L, SULT1B1, SV2A, SYCP3, SYNE1, SYNGAP1, SYNPO, SYPL2, SYT15, SYT5, SYT7, SYT8, SYTL1, TACC2, TAP1, TAP2, TAPBP, TAPBPL, TBL1Y, TBX1, TBXA2R, TCAF2, TCIM, TCN2, TDRD7, TEKT2, TENT5A, TERT, TEX12, TEX19, TFDP2, TFF1, TFPI2, TFRC, TGFB1, TGM5, TH, THSD4, THY1, TICAM1, TIE1, TIMM8A, TIMP1, TINAG, TINAGL1, TLDC2, TLE2, TLR1, TLR3, TLR6, TLR7, TLX1, TMA7, TMC3, TMC6, TMED6, TMEFF1, TMEM121, TMEM125, TMEM135, TMEM140, TMEM141, TMEM150B, TMEM150C, TMEM151A, TMEM154, TMEM170B, TMEM178A, TMEM200A, TMEM217, TMEM229B, TMEM256, TMEM268, TMEM37, TMEM45A, TMEM54, TMEM59L, TMEM62, TMEM82, TMEM86A, TMEM92, TMEM97, TMIGD2, TMOD1, TMOD2, TMTC2, TNFRSF10D, TNFRSF12A, TNFRSF1B, TNFRSF4, TNFSF10, TNFSF13, TNFSF13B, TNFSF9, TNNI2, TNNI3, TNNT1, TNS1, TNXB, TOMM20, TOP2A, TOR2A, TPBG, TPD52L1, TPM2, TPSAB1, TPSG1, TPT1, TPX2, TRANK1, TRAPPC14, TRERF1, TRIB2, TRIB3, TRIM14, TRIM21, TRIM22, TRIM25, TRIM26, TRIM31, TRIM38, TRIM5, TRIM54, TRIM56, TRIM62, TRIM69, TRIM9, TRPM2, TRPM4, TRPV3, TSC22D3, TSHR, TSHZ2, TSHZ3, TSKS, TSPAN11, TSPAN15, TSPAN5, TSPYL2, TTBK1, TTC17, TTC39A, TTK, TTLL6, TUBA8, TUBB1, TUBB8B, TUSC3, TYMP, TYMS, UBA7, UBD, UBE2L6, UGT2B10, UGT2B11, UGT2B4, ULBP1, ULBP3, ULK2, UNC119B, UNC13A, UNC5B, UNC93B1, UNCX, UNG, UPK1A, UPK3A, USH1G, USP18, UST, VANGL2, VCAN, VDR, VGF, VGLL3, VLDLR, VNN1, VNN2, VPS9D1, VSIG2, VSIR, VWA3A, VWA5A, VWA5B2, VXN, WARS1, WDHD1, WDR25, WDR45, WDR97, WHRN, WNT11, WNT6, WNT7B, WWC3, XAF1, XCL2, XPNPEP3, XRCC2, XRRA1, YARS1, YJEFN3, YPEL1, YPEL4, ZAN, ZAP70, ZBP1, ZBTB20, ZBTB42, ZCWPW1, ZDHHC11B, ZDHHC15, ZFHX2, ZFHX4, ZFR2, ZFYVE27, ZG16B, ZGLP1, ZIC5, ZMYM1, ZMYND10, ZNF154, ZNF35, ZNF385A, ZNF385B, ZNF395, ZNF423, ZNF467, ZNF541, ZNF608, ZNF671, ZNF695, ZNF703, ZNF704, ZNF707, ZNF75D, ZNF763, ZNF785, ZNF804A, ZNFX1, ZSCAN10, ZSCAN23, ZSCAN4, ZWINT
